Source: Rummagene, which extracts columns of genes from supplementary tables. Genes are given as human symbols even where the study used another organism, and not in the table's order.

Genes (6): CYP24A1, CYP27B1, CYP2R1, DHCR7, GC, VDR
Column: jcm-09-00570.nxml--Gen
Caption: levels. As further selection criterion, we defined a minor allele frequency (MAF) > 0.1. (**Table 1**)  Selected single nucleotide polymorphismsGCAhn et al. 2010 [31]CYP27B1DHCR7CYP2R1CYP24A1VDR

Paper: PMC7074051
